Paper: PMC10956245
Source: Rummagene, which extracts columns of genes from supplementary tables. Genes are given as human symbols even where the study used another organism, and not in the table's order.

Column: 12989_2024_577_MOESM3_ESM.docx-5-Cytokine
Genes (14): CCL2, CCL5, CXCL10, IL10, IL13, IL15, IL1RN, IL2, IL4, IL5, IL6, IL7, IL9, VEGFA
